Paper: PMC8327884
Source: Rummagene, which extracts columns of genes from supplementary tables. Genes are given as human symbols even where the study used another organism, and not in the table's order.

Column: supp_mcs.a006094_Supplemental_Figures_and_Tables.docx-0-Gene_Biomarker
Caption: Supplemental Material
Genes (34): APC ARID1A ASXL1 AXIN1 BCORL1 CCND3 CD79A CDKN2A CDKN2B CIC CREBBP ERBB3 FOXL2 IGF1R JAK1 KDM5C MAP2K4 MAP3K1 MLH1 MST1R MTAP NF1 NFKBIA NOTCH1 PBRM1 PIK3CB POLE PRKCI PTEN RBM10 SPEN SUFU TENT5C TSC2

Column: MCS006094Sen.nxml--Gene_Biomarker
Caption: with microsatellite instability (MSI-high) and a tumor mutational burden of 25 mutations/Mb, indicating dMMR (**Table 1**)  Next-generation DNA sequencing of brain tumor specimens (FoundationOne CDx, Cambridge, MA) collected before and after pembrolizumab therapyMicrosatellite statusTumor mutational burdenTumor FS mutational burdenTumor FS proportionMLH1APCAXIN1ARID1AASXL1BCORL1CCND3CD79ACDKN2ACDKN2BCICFAM46CJAK1KDM5CMAP2K4MLL2MTAPNF1NFKBIAPIK3CBPBRM1PTENSPEN
Genes (22): APC ARID1A ASXL1 AXIN1 BCORL1 CCND3 CD79A CDKN2A CDKN2B CIC JAK1 KDM5C MAP2K4 MLH1 MTAP NF1 NFKBIA PBRM1 PIK3CB PTEN SPEN TENT5C
